Paper: PMC7084274
Gene lists read by software from the paper's tables and supplementary files (Rummagene). Names were converted to human gene symbols, whatever the organism studied; row order is not kept.

Column: ijms-21-01778.nxml--Receptor
Caption: the dataset for our study. The detailed information about these complexes is listed in **Table 1**  The dataset of TNF ligands and receptors used in this studyTNFR1TNFR2DR5RANKOPGDcR3TACIBCMA4-1BB
Genes (7): TNFRSF10B TNFRSF11A TNFRSF11B TNFRSF13B TNFRSF17 TNFRSF1A TNFRSF1B
